Paper: PMC9305067
Source: Rummagene, which extracts columns of genes from supplementary tables. Genes are given as human symbols even where the study used another organism, and not in the table's order.

Column: Table3.XLS-driver-symbol
Caption: Click here for additional data file
Genes (156): LONP1 DPP4 BACH1 CHAC1 ATG4D PGD GOT1 PTEN HIF1A HRAS ATF4 ULK1 EGFR SOCS1 YY1AP1 GRIA3 DCAF7 NOX5 NCOA4 AEBP2 AQP5 POM121L12 DUOX2 HMGB1 ATG7 IL6 ELAVL1 LPIN1 TLR4 TP53 CD82 SLC1A5 CYP4F8 WIPI1 IREB2 PRKAA1 ATP5MC3 LYRM1 MAP1LC3A SMAD7 ACADSB MAP3K11 MIOX CYB5R1 MAPK8 NR1D1 ZEB1 PEX6 MTDH INTS2 PIK3CA TGFBR1 GABARAPL1 SNX4 HMOX1 MAPK3 ELOVL5 MMD SLC38A1 MYB ACO1 BRPF1 NRAS ATG5 ALOX12 IL1B POR GPAT4 ATF3 TNFAIP3 TBK1 ULK2 FADS1 ATG13 MLLT1 KRAS ACSF2 ANO6 LPCAT3 CDKN2A CDCA3 IDH1 FLT3 PHKG2 MAPK9 TTPA PANX1 NR1D2 ACSL4 PEX2 FAR1 MAPK14 PHF21A DNAJB6 PEX10 GABARAPL2 ALOX15 CYBB ACVR1B GLS2 TIMM9 ALOX12B SCP2 EMC2 AGPS WIPI2 ATG16L1 AMN ABCC1 IFNG HILPDA NOX3 SELENOI FBXW7 EPAS1 CDO1 PEX12 MAPK1 G6PD BAP1 KEAP1 BID CTSB EGLN2 TF SLC39A14 PEBP1 ATM AQP3 CS AGPAT3 CHP1 PRKAA2 TFRC ATG3 DUOX1 SIRT1 PEX3 GSK3B ALOX5 CARS1 NOX4 USP7 AQP8 TFR2 LIG3 ALOX15B OSBPL9 RPL8 LCE2C NOX1 ALOXE3 SAT1 MTCH1 VDAC2 BECN1

Column: Table3.XLS-driver-hgncid
Caption: Click here for additional data file
Genes (156): SLC39A14 PHKG2 VDAC2 OSBPL9 IREB2 AQP8 LCE2C LIG3 CTSB TF MAPK14 SIRT1 ALOX12B CHP1 NOX3 SMAD7 ATF4 CYBB HMGB1 BACH1 DUOX1 ULK2 SLC38A1 DPP4 KRAS IL6 AGPS ALOX12 FBXW7 EGFR TP53 G6PD TAFAZZIN CYB5R1 ATG5 CHAC1 MAPK8 NRAS PANX1 WIPI1 ANO6 PRKAA1 ACSF2 TBK1 MMD AQP3 CYP4F8 AEBP2 GABARAPL1 ACADSB MAP1LC3A NR1D1 NOX5 ABCC1 PEX3 RPL8 ELAVL1 CDCA3 LYRM1 PEX12 POR HRAS PGD PEX6 MTCH1 YY1AP1 ALOX15 PHF21A KEAP1 BECN1 NOX1 TFRC PEX10 ALOX15B PEX2 LONP1 GSK3B FAR1 PTEN NOX4 ATG16L1 ZEB1 NR1D2 MAPK9 PEBP1 ACVR1B ATM WIPI2 TIMM9 NCOA4 DUOX2 ACSL4 MYB DCAF7 FADS1 TFR2 BAP1 ATP5MC3 MAPK1 TNFAIP3 SNX4 LPCAT3 ATG4D EGLN2 MIOX BID AQP5 TGFBR1 ACO1 SLC1A5 CD82 SAT1 SOCS1 HIF1A GPAT4 ATF3 TLR4 INTS2 CS BRPF1 ALOX5 GABARAPL2 TTPA GOT1 MAP3K11 LPIN1 AGPAT3 HILPDA GRIA3 ATG3 AMN ULK1 EPAS1 MLLT1 SCP2 FLT3 DNAJB6 IDH1 GLS2 PIK3CA MAPK3 CDO1 EMC2 CARS1 PRKAA2 ATG13 ELOVL5 ALOXE3 CDKN2A ATG7 IL1B HMOX1 USP7 MTDH POM121L12 IFNG

Column: Table3.XLS-suppressor-symbol; Table3.XLS-suppressor-hgncid
Caption: Click here for additional data file
Genes (93): PROM2 TF CHMP6 BCAT2 PARK7 CDKN1A SLC3A2 FNDC5 SREBF2 CHMP5 CA9 ATF4 PML GCH1 BRD3 BMAL1 SLC7A11 AIFM2 ACOT1 GPX4 AKR1C2 SUV39H1 HELLS NQO1 BRDT ATF2 NF2 ALDH3A2 STAT3 RRM2 VDAC2 SREBF1 PRDX6 P4HB FTMT CD44 SESN2 MTOR AKR1C3 RB1 TP63 TP53 GCLC NEDD4L AKR1C1 CDH1 ENPP2 CISD2 PLIN2 SLC16A1 STK11 FTL SRC PIR DAZAP1 HSPB1 NFS1 SLC40A1 PLA2G6 CBS ZFP36 MT1G SQSTM1 NR4A1 NFE2L2 PIK3CA HSPA5 FZD7 RPTOR HMOX1 SCD JUN HIF1A SIRT3 MUC1 ACSL3 CAV1 LAMP2 FTH1 CISD1 HCAR1 FANCD2 BRD2 TMBIM4 BRD4 HSF1 FADS2 FH ISCU OTUB1 DECR1 FXN NT5DC2

Column: Table3.XLS-marker-symbol
Caption: Click here for additional data file
Genes (106): CXCL2 DUSP1 STEAP3 EIF2S1 TUBE1 LRRFIP1 SRXN1 SLC7A5 GABPB1 NCF2 DDIT4 BNIP3 SLC2A1 JDP2 HBA1 CBS HAMP ATF3 FTH1 ACSF2 SLC7A11 UBC IL6 HNF4A TFAP2C LURAP1L DDIT3 MMP13 SLC2A6 MAPK14 ASNS AURKA SLC2A12 FTL SLC1A4 RELA SLC2A8 TRIB3 ALOX12 SELENOS EIF2AK4 SLC2A3 MAP3K5 HAVCR1 CHAC1 TF PSAT1 STMN1 SLC40A1 SLC2A14 TSC22D3 RRM2 RGS4 ELAVL1 NGB HSPB1 XBP1 HMOX1 ANGPTL7 HSD17B11 SP1 PCK2 GPT2 AGPAT3 VLDLR NNMT CAPG KLHL24 DRD5 IL33 ZNF419 ATP6V1G2 TXNRD1 NFE2L2 MAFG CEBPG GPX2 ATF4 IREB2 YWHAE DRD4 ALOX15 ARRDC3 ATP5MC3 TFRC SLC3A2 ALOX5 PRDX1 ZFP69B MT3 SETD1B RIPK1 SESN2 NOS2 PTGS2 GPX4 TXNIP VEGFA GDF15 HMGB1 HERPUD1 ALB RPL8 OXSR1 PLIN4 HIC1

Column: Table3.XLS-marker-hgncid
Caption: Click here for additional data file
Genes (105): XBP1 SESN2 CHAC1 MAP3K5 HIC1 YWHAE DUSP1 TRIB3 CAPG SLC7A11 NNMT HBA1 GPX4 SLC40A1 MAPK14 SLC2A12 HMGB1 ACSF2 DDIT4 GABPB1 AURKA AGPAT3 SLC7A5 PRDX1 SLC2A6 SLC2A1 RGS4 JDP2 MMP13 DRD5 LRRFIP1 BNIP3 SLC2A3 FTL ALB STMN1 LURAP1L ALOX15 PCK2 ELAVL1 KLHL24 SELENOS SP1 GPX2 EIF2AK4 VLDLR PSAT1 ZFP69B ASNS ARRDC3 DDIT3 SRXN1 IL6 TSC22D3 EIF2S1 GPT2 IREB2 RRM2 TUBE1 TF STEAP3 UBC MT3 SLC1A4 DRD4 IL33 SETD1B ALOX5 NCF2 CBS ATF3 ZNF419 OXSR1 ALOX12 CEBPG PTGS2 ATP6V1G2 SLC3A2 ATF4 GDF15 PLIN4 NGB SLC2A8 ANGPTL7 TFRC NOS2 SLC2A14 RIPK1 NFE2L2 HNF4A ATP5MC3 RPL8 RELA HMOX1 HERPUD1 HSPB1 FTH1 VEGFA CXCL2 MAFG HSD17B11 TXNRD1 HAMP TXNIP TFAP2C

Column: Table3.XLS-total_FRGs-symbol
Caption: Click here for additional data file
Genes (319): SCD DRD5 FTL IL6 OTUB1 CHMP6 DRD4 CDKN2A ATP5MC3 ATM ALOX12B NCOA4 BACH1 TRIB3 HBA1 SELENOS SLC38A1 MAPK14 DUSP1 STMN1 IL1B TNFAIP3 EIF2S1 NOS2 MAPK8 ALDH3A2 PSAT1 GDF15 CA9 DDIT4 PEX2 ALOX15B ANO6 SREBF1 YY1AP1 CD44 CHMP5 CD82 FAR1 PIK3CA ACSL4 NOX5 SNX4 ELOVL5 BRD4 JUN WIPI2 FLT3 TIMM9 NCF2 MAP1LC3A BNIP3 USP7 PRDX1 SRXN1 PEX3 RELA HELLS VDAC2 NRAS MTOR PLIN2 LONP1 ALOX15 CYP4F8 ATG5 ASNS POR CHAC1 SLC16A1 GPAT4 EPAS1 SLC3A2 CDH1 SAT1 TMBIM4 DNAJB6 TUBE1 AQP5 AKR1C2 SLC1A5 MTCH1 ABCC1 CXCL2 NF2 GCH1 FZD7 ATF3 SREBF2 ATG13 ELAVL1 PROM2 ALOX12 IFNG POM121L12 EIF2AK4 MAP3K11 ATP6V1G2 PLIN4 SQSTM1 LPIN1 ULK2 ZFP69B RIPK1 HIC1 KEAP1 GRIA3 FANCD2 TP63 NFS1 ISCU MYB NOX4 STAT3 G6PD NOX1 XBP1 BRPF1 GSK3B ZEB1 HAMP GABARAPL1 PEX12 PGD ALOX5 MLLT1 EGFR DUOX2 SOCS1 LCE2C CYBB LIG3 GLS2 SIRT3 RB1 SESN2 PEBP1 BRDT AGPS TXNIP ACOT1 KLHL24 GABARAPL2 AMN OXSR1 PRKAA2 ACVR1B HERPUD1 FADS1 ENPP2 UBC MAP3K5 FXN TLR4 HMGB1 HNF4A TP53 FTH1 CHP1 DCAF7 STK11 HSF1 TFR2 TTPA ANGPTL7 YWHAE SLC2A8 HAVCR1 MAPK3 PLA2G6 HSPB1 TFAP2C PANX1 MUC1 BRD3 ULK1 AGPAT3 LRRFIP1 HSPA5 SLC2A14 NGB RGS4 NEDD4L ATG4D OSBPL9 SLC7A5 EMC2 CYB5R1 ARRDC3 TXNRD1 JDP2 LPCAT3 P4HB DDIT3 TSC22D3 TFRC GPT2 FADS2 SLC40A1 CARS1 TF SELENOI DAZAP1 PML CS SUV39H1 PIR HRAS BECN1 LYRM1 CEBPG ATG16L1 GPX2 TGFBR1 GOT1 PCK2 WIPI1 ACSL3 PTGS2 RPL8 ATG7 MAFG AEBP2 HILPDA ZNF419 STEAP3 SLC2A1 ALOXE3 VLDLR NT5DC2 VEGFA BAP1 SLC2A3 AURKA GCLC IDH1 GPX4 NR4A1 CISD1 RRM2 GABPB1 ACO1 SLC2A6 AQP3 NR1D1 CDO1 PEX6 FNDC5 CISD2 DUOX1 SETD1B SLC1A4 MT3 CBS MAPK9 SMAD7 SLC7A11 NNMT NQO1 IL33 MT1G MIOX PRKAA1 EGLN2 NR1D2 PHKG2 CDCA3 RPTOR AIFM2 DPP4 SRC KRAS HCAR1 BCAT2 SCP2 CTSB PARK7 IREB2 BRD2 TBK1 HIF1A PRDX6 CAV1 PTEN CAPG ALB SLC2A12 AKR1C3 MAPK1 BMAL1 FTMT ACADSB PHF21A MMD FH MMP13 FBXW7 ATF2 ZFP36 SIRT1 AKR1C1 NOX3 CDKN1A AQP8 SLC39A14 DECR1 PEX10 MTDH LAMP2 SP1 HSD17B11 INTS2 LURAP1L ACSF2 ATF4 HMOX1 ATG3 NFE2L2 BID
